Paper: PMC11919692
Gene lists read by software from the paper's tables and supplementary files (Rummagene). Names were converted to human gene symbols, whatever the organism studied; row order is not kept.

Column: 41380_2024_2763_MOESM3_ESM.xlsx-Table_S13-Unnamed_10
Genes (84): ABCA2, ACAN, ACTN1, ADCY2, ADGRL3, AFDN, AHR, ANAPC2, ASTN2, ATXN2L, BAZ1A, BIRC6, CCDC88A, CCT4, CENPB, CSMD1, CTNND2, CUX1, DDX42, DLGAP1, DLGAP2, DSCAML1, EIF4A2, EIF4B, ERBB4, FAM135B, FBXO11, FMN2, FNDC3B, GABPA, GRID2, HDAC9, HECW2, HIVEP1, HOMER1, IREB2, ITGB8, KCNMA1, KIF1A, KIRREL1, KMT2C, LYN, MAN1A2, MAP3K4, MAP3K7, MAP4K4, MARF1, MGAT5, MYT1L, NCOR1, NFKBIZ, NRXN1, NUP98, NXN, PAPOLG, PAXIP1, PIAS2, PIK3CA, PLK2, PPFIA2, PPP2R5E, PRKCE, PTPRD, PTPRM, PTPRT, RCOR1, SBNO1, SF3B3, SLC8A1, STAG1, TAOK2, THSD7A, TIPARP, TJP1, TMEM132D, TPX2, USP7, VPS54, WDR1, WNK1, XKR6, XRCC5, ZC3H18, ZNF496

Column: 41380_2024_2763_MOESM3_ESM.xlsx-Table_S13-Unnamed_12
Genes (41): BCL9, BTG3, CACNA2D1, CDKN2AIP, CENPV, EIF4A2, FBXO11, FGF12, GLYR1, GRIN1, HECW2, KCNH1, KCNH7, KCNMA1, KIF1A, KMT2C, KMT2E, LZTR1, MAP3K7, MAP4K4, MED23, MYT1L, NRXN1, ODC1, OTUD7A, PAPOLG, PIK3CA, PPARG, PPFIA2, PRKCE, PSMC5, PTPRD, RAB11B, SF3B3, SNRNP200, STAG1, TM9SF4, TRPM3, USP7, YWHAG, ZMYM2
